Paper: PMC6738408
Source: Rummagene, which extracts columns of genes from supplementary tables. Genes are given as human symbols even where the study used another organism, and not in the table's order.

Column: aging-11-102200-s003.xlsx-1_Differentiating_plaque_sets-Table_2-1_The_RRA_result_of_differentiating_plaque_sets
Caption: and 26 upregulated DEGs within AS plaques compared to control tissues after Bonferroni correction (**Supplementary Table 5**)
Genes (50): ACP5 ADAM8 ADRA2C APOD ATP8B2 CCL18 CCL3 CCL3L3 CCL4 CD52 CD84 CHI3L1 COXFA4L3 CXCL14 CYBA DES DGKK FBLN1 FGF1 HAND2 HLA-DQB2 HMOX1 HP IBSP IGLL5 IL1RN IL4I1 LELP1 MMP1 MMP12 MMP7 MMP9 MYOC PDE8B PI16 PLA2G2A PLAC9 PLIN4 RAB42 SCARA5 SCRG1 SFRP1 SLC60A1 SPON1 SPP1 TIFAB TM4SF19 TMEM220 TRAF1 UBA2

Column: aging-11-102200-s003.xlsx-2_Poor_prognosis_sets-Supplementary_Table_5_The_RRA_result_of_poor_prognosis_sets
Caption: and 26 upregulated DEGs within AS plaques compared to control tissues after Bonferroni correction (**Supplementary Table 5**)
Genes (127): ACKR1 ACKR4 ACP5 ACTA2 ADAM12 ADAP2 ADORA3 AK5 ANO1 AOC3 APOE AQP9 ARRB2 ASPN C12orf75 C1QA C1QB C1QC C1QTNF2 C3AR1 C5AR1 CAPG CCL18 CCL2 CCL3L3 CCL4 CCRL2 CD14 CD180 CD52 CD72 CD74 CHN1 CNTN3 COL14A1 COL21A1 CORO1A CPE CRISPLD1 CSPG4 CTSS CXCL16 CXCR4 EFHD1 F13A1 FCER1G FCGBP FCGR2B FCGR3B FIBIN FILIP1 FPR3 GPR183 GPR34 GSTT2 HCK HLA-DMA HLA-DMB HLA-DQA1 HMOX1 HTR2B IFI30 IGK IL10RA ITGA1 ITGA10 ITGB2 JCHAIN LAIR1 LAPTM5 LCP1 LDOC1 LY86 LY96 MFAP4 MLIP MMP12 MMP9 MMRN1 MPEG1 MRAP2 MS4A4A MS4A7 NAP1L3 NCF4 NEXN NPNT OGN PCDHB16 PFN2 PIK3AP1 PLA2G7 PLN PLTP PNMA8A PPP1R14A PYCARD RAC2 RARRES1 RBM20 RERG S100A9 SLC16A6 SLC22A3 SLCO2B1 SPP1 ST6GAL2 SUSD5 SYNC SYNM TCN2 TMEM176A TMEM255A TMEM47 TNFRSF17 TNFSF13B TPSAB1 TPSB2 TREM2 TSPAN13 TSPAN2 TYROBP UCP2 VAMP8 VMO1 VSIG4 ZNF331
